Paper: PMC4407272 (part 2 of 7)
Gene lists read by software from the paper's tables and supplementary files (Rummagene). Names were converted to human gene symbols, whatever the organism studied; row order is not kept.

Column: elife06857s002.xlsx-Hermes_shBRG1_Down-List-Gene_name
Genes (462): ABCA12, ABHD10, ACBD7, ACOT12, ACP3, ACP5, ACSL5, ADAMTS2, ADORA1, ADSS1, ADSS2, AEBP1, AIDA, AIF1L, AIM2, ALDH1B1, ALDH2, ALS2CL, ANKRD46, ANKUB1, ANXA13, APOBEC2, APOC1, APOE, APOLD1, ARHGAP31, ARHGDIB, ASAH1, ASB1, ASGR1, ASIC4, ASIP, ASRGL1, ATP1A3, ATP1B1, ATP6V1C1, AZGP1, B4GALT6, BBS12, BCAN, BCAS1, BCL2, BEST1, BHLHE41, BIRC7, BPGM, BTK, C11orf96, C16orf95, C1S, C1orf116, C5orf22, C9, CA14, CAMKK1, CAPN11, CAPN3, CAPZA1, CASP1, CCDC171, CCDC62, CCL18, CCNA2, CD4, CD46, CD79B, CD84, CDC25C, CDC42EP3, CDC6, CDCA8, CDK6, CEACAM1, CEACAM21, CENPN, CHRM1, CHRNA1, CHSY3, CISD2, CKAP2L, CKS1B, CLCN4, CLDN14, CLN6, CLOCK, CNTFR, CNTNAP3, COL17A1, COL24A1, COL6A3, CORO2B, CPB2, CPN1, CPXM1, CPXM2, CRACR2B, CSMD1, CTH, CTHRC1, CTSS, CYB5R2, CYP4F11, DACT3, DAPL1, DBF4, DCAF12L1, DCT, DDIAS, DEFB126, DENND2D, DEPDC1, DEPDC1B, DERL3, DGCR6, DGKG, DHRSX, DICER1, DIPK1A, DIPK1C, DISC1, DLL3, DMXL2, DNAJB11, DNAJC3, DNASE2B, DRP2, EFCC1, EGF, EGLN3, EGR1, EGR3, ELAPOR1, EML6, ENDOU, ENTHD1, ENTPD4, EPHX1, ERC2, ERCC6L, ERLIN1, ERLIN2, ERO1B, ESF1, EXTL1, FABP3, FABP7, FAM111B, FAM13B, FAM151B, FAM174B, FANCB, FBXO10, FCGR2A, FCRLA, FEN1, FES, FGL2, FILIP1, FMNL1, FNIP2, FRMD4B, FSTL1, FSTL4, FYTTD1, FZD6, GALNT3, GALNT6, GAPDHS, GCH1, GCNT3, GDF11, GDF15, GDPD5, GHR, GIMAP5, GINM1, GINS4, GJB1, GNG5, GNS, GPAM, GPR146, GPR19, GPR65, GPSM3, GPX3, GRAMD2B, GRAP, GRB14, GRK3, GYG2, HABP4, HAS2, HASPIN, HELLS, HEXB, HINT1, HJURP, HLA-DMA, HLA-DPA1, HMGB2, HMGCR, HMGCS1, HMMR, HNF1A, HOGA1, HOXD1, HPDL, HPGD, HSD17B7, HTR2B, HTR3B, HTRA3, IDI1, IGFBP2, IGLON5, IGSF8, IL11RA, IL2RB, IL33, IL7R, ILDR2, INIP, INSIG1, INSL4, IP6K3, IQGAP3, ITGA7, ITGAX, ITIH3, ITK, JAZF1, KCNAB1, KCNJ10, KCNJ13, KCNN3, KIAA1210, KIF16B, KIF1A, KIF21B, KIF4A, KLF15, KRT23, KRT79, KTN1, LAMB3, LDB3, LGI3, LIMS2, LINS1, LIPG, LMNB1, LMOD1, LMTK1, LNP1, LOX, LPAR6, LPIN1, LRRN4CL, LTK, LY96, LYPLA1, MAG, MAP1B, MAP7D2, MARCHF3, MBP, MCAM, METTL9, MGAT4A, MNMIP1, MPZ, MS4A7, MSMO1, MTTP, MYO7A, MYO7B, MYOZ1, MYOZ2, NARS2, NCALD, NCKAP1L, NES, NFIA, NIN, NINJ2, NLGN1, NMU, NNAT, NOSTRIN, NOTUM, NRTN, NUF2, NYNRIN, OIP5, OPRD1, OPRK1, OR2AT4, ORC6, OSTM1, P2RY1, PAEP, PCSK9, PDE1A, PDE1B, PIK3AP1, PIMREG, PKD1L1, PKLR, PLA1A, PLCE1, PLCL1, PLEK2, PLK4, PLN, PLSCR4, PLXNC1, PM20D2, PMP2, PNLIPRP3, PNPLA3, PNPLA8, POC1A, POLQ, POU2F2, PPAT, PPEF1, PPP1R14C, PPP1R1A, PPP1R3A, PREX1, PRKCH, PRL, PRODH, PRR11, PRRG1, PRSS3, PTGS1, PTPN7, PURB, PYROXD2, RAB32, RAB38, RAC2, RAD51AP1, RAD54L, RAD9A, RAP1GAP, RARB, RASA2, RASGRP3, RCOR1, RGS1, RMND5A, RNF157, RPH3A, RPN2, RTF1, RTN4R, RXYLT1, S100A1, S100B, SCARA3, SCML1, SCN5A, SCUBE3, SEC14L5, SEMA3A, SEMA5A, SEMA6A, SEMA6D, SERPINA1, SERPINF1, SFTPC, SGCA, SHC2, SIM1, SLAMF8, SLC16A10, SLC19A2, SLC19A3, SLC25A48, SLC28A3, SLC35F5, SLC45A2, SLC4A4, SLC5A10, SLC5A4, SLC7A2, SLC7A3, SLC7A7, SLCO2B1, SLCO4A1, SMARCA4, SMPDL3B, SNAI1, SNAP25, SNCG, SNTG1, SNX4, SOX2, SP140, SPP1, SPTA1, SPTLC3, SPX, SRGN, SSX1, SSX5, ST6GALNAC1, STAM, STOX1, STRADB, SULT1C2, SYTL4, TCAF1, TCN1, TEX14, TEX30, TG, TGFBR2, TKTL1, TLCD2, TM4SF19, TMC8, TMCC2, TMED10, TMEM130, TMEM176A, TMEM181, TMEM59L, TMEM97, TMEM98, TNFRSF19, TNFRSF1B, TNFSF15, TNFSF4, TNS1, TPPP, TRIM63, TRIP13, TRPM1, TSPAN10, TSPO2, TTC39A, TTPA, TYRP1, UNC13A, UNC5CL, USP51, VAMP3, VAPA, VAV3, VEGFD, VNN2, XG, XKR5, ZC3H12C, ZC3H13, ZFC3H1, ZNF367, ZNF703

Column: elife06857s002.xlsx-Hermes_shBRG1_Up-List-Ensembl_gene_id
Genes (691): ABCA1, ABCA3, ABHD2, ABI3BP, ACAN, ACHE, ACTA2, ACTL8, ADAM19, ADAM22, ADAMTS5, ADAMTS6, ADAMTS7, ADCY8, ADGRB1, ADGRB3, ADGRD1, ADGRL2, ADH6, ADRA2C, AKR1B10, AKT1S1, ALG9, ALOX12B, ALOX5AP, ANGPTL4, ANK1, ANKRD29, ANKRD31, ANKRD45, ANKRD52, ANPEP, ANXA2R, AP3B2, APBB1IP, APOL6, ARHGAP22, ARHGAP44, ARHGEF6, ARID3A, ARMH1, ART3, ASPA, ATG4D, ATP13A4, ATP2B4, ATP6V1G2, ATP8A2, ATP8B4, B3GALNT2, B4GALNT3, B4GALT4, BAALC, BAIAP2L2, BATF2, BCL3, BCO2, BDNF, BEX2, BRINP1, BSDC1, BTBD16, BTG1, BTG2, C14orf39, C19orf38, C19orf81, C2CD4A, C2CD4C, C3, CABCOCO1, CABYR, CACNA1B, CACNA1H, CACNB2, CADM3, CADPS, CALHM6, CAPS2, CAVIN3, CBX6, CCDC122, CCDC170, CCDC68, CCDC71L, CCDC74B, CCDC88C, CCL26, CCN3, CD109, CD48, CDC50B, CDCP1, CDH10, CDH11, CDH18, CDO1, CEBPD, CELSR3, CEMIP2, CEND1, CFAP70, CFAP91, CFAP99, CGA, CHRNA9, CHRNB2, CIMAP1B, CIMAP3, CLCA2, CLUL1, CMPK2, CMTM3, CNFN, CNOT12, CNR1, CNTN2, CNTN5, COL1A2, COL23A1, COL5A3, COL8A1, COL9A2, COLGALT2, COXFA4L3, CPA4, CPNE4, CPOX, CPT1C, CRACDL, CREB3L2, CREB5, CRIM1, CRYBG2, CSF1, CSRP2, CTNNA2, CXCL10, CXCL11, CXCL12, CXCL14, CXCL8, CXCR4, CYP1B1, CYP7A1, DBNDD1, DCHS1, DDA1, DDR1, DDX25, DDX60, DEFB134, DENND1A, DGAT2, DGKI, DHRS3, DISP3, DKK1, DLGAP3, DLX2, DMBX1, DMTN, DNAH2, DNAH5, DNAH6, DNAI4, DOCK3, DPM3, DPP6, DQX1, DRAXIN, DRC7, DSEL, DSP, DTX3, DUSP16, DUSP8, DYNLRB1, DYNLRB2, DYNLT2B, DYSF, EBF4, ECE2, EDNRA, EEPD1, EFEMP1, EFNA1, EHD2, EHD3, ELAVL2, ELMOD1, ENKUR, ENTPD7, EPS8L2, ERBB4, EREG, ETV7, EVI5L, EYA2, FAM110C, FAM131C, FAM13C, FAM171A1, FAM181B, FAM90A1, FAT4, FBXL16, FBXL19, FBXL22, FBXO36, FBXO6, FDXR, FERMT1, FGF1, FGF20, FGF7, FGFBP3, FGFR3, FLRT1, FMC1, FNDC1, FOXL2, FOXO1, FOXP4, FOXQ1, FRAS1, FREM2, FRRS1L, FSCN1, FST, FURIN, GABBR2, GABRA2, GAD1, GATA3, GBP1, GBP2, GCNT4, GCSAM, GDNF, GINS3, GJB5, GJD2, GJD3, GLI3, GLIPR1L2, GLIS1, GLTPD2, GNB3, GOLGA8R, GP1BA, GPR119, GPR150, GPR158, GPR68, GREM1, GRHL3, GRIA3, GRIN1, GRIN2C, GRIN3B, GRIP2, GSAP, GXYLT2, H2AC11, H2BC21, HBQ1, HCN2, HCN4, HELZ2, HFE, HGF, HIC1, HID1, HLA-DRA, HORMAD2, HOXB7, HOXC12, HOXD12, HRK, HS3ST3A1, HS3ST3B1, HSD17B10, HSPB3, HSPB7, HYDIN, ID1, ID3, IDO1, IFI35, IFI44L, IFIH1, IFIT1, IFIT2, IFIT3, IFITM1, IFITM3, IGDCC4, IGFN1, IGSF9, IKZF2, IL13RA2, IL6, INA, INAVA, INHBA, INHBB, INHBE, INSYN2A, IQCN, IQSEC3, ISG15, ITIH5, JCAD, JPH1, JUP, KANK3, KATNAL1, KAZALD1, KCNF1, KCNG1, KCNH8, KCNMA1, KCNN4, KCNS1, KDM7A, KIF17, KIF5C, KLF9, KLHDC3, KLHL35, KLK14, KLLN, KMO, KRABD2, KRTAP5-1, LAMB4, LGALS2, LHX3, LIAT1, LIF, LINGO2, LMO4, LMO7, LMTK3, LPO, LRATD2, LRRC43, LRRN1, LRRTM1, LRRTM2, LTBP1, LURAP1L, LUZP2, LYPD5, MAOB, MAP1A, MAP3K7CL, MAP6, MAPRE3, MARCHF4, MARVELD1, MAST4, MATK, MED19, METTL27, MGAT5B, MMP25, MORN3, MORN5, MOV10L1, MOXD1, MPIG6B, MRC2, MT2A, MUC1, MVB12B, MX1, MX2, MYO15B, MYO1G, MYO3B, MYPN, NALF1, NALF2, NAPSA, NCR3LG1, NDST3, NEBL, NECTIN1, NEFH, NEFM, NEGR1, NGFR, NHS, NKIRAS2, NKX1-2, NKX3-1, NLGN4Y, NLRC5, NMI, NMNAT3, NNMT, NOS3, NOTCH3, NOVA2, NPAS3, NPC1, NPTX1, NPTXR, NR4A2, NRCAM, NREP, NT5C1B, NTM, NTN1, NTN4, NTNG2, NUDT19, NUTM2D, OAS3, OASL, ODAD3, OGDHL, OLFM2, OLFML2A, OR1F1, OR2I1, OR51E2, OSMR, P2RY12, P4HA3, PAPPA, PATL2, PCDHA1, PCDHA3, PCDHA6, PCDHA7, PCDHB10, PCDHB11, PCDHB13, PCDHB15, PCDHB2, PCDHB5, PCDHB6, PCDHB7, PCDHB8, PCDHB9, PCSK1, PDE4C, PDGFRA, PDGFRL, PDLIM3, PEG3, PEX39, PGM5, PHKA1, PID1, PIERCE2, PIEZO2, PITPNM3, PLA2G1B, PLAGL1, PLB1, PLCD3, PLCXD3, PLD5, PLEKHG5, PLEKHG6, PLIN1, PLPP4, PLPPR3, PLXDC1, PMEPA1, POM121L2, POU2AF3, POU4F1, PPP1CB, PPP2R2B, PRDM13, PRKN, PRNP, PRRT1, PSD2, PSMB9, PSORS1C1, PSPN, PTGER3, PTGFR, PTGS2, PTHLH, PTPRN, PTPRO, PTPRZ1, RAB27B, RAB37, RAB39B, RAI2, RASD1, RASGEF1B, RASGEF1C, RBKS, RBM24, RBP7, RCVRN, RETREG1, RHD, RIBC1, RIGI, RIPOR3, RNF224, ROBO2, RP1, RSAD2, RSKR, RSPO4, RTL5, RTL8A, RTN1, RUNX1, RUNX1T1, RYR1, SACK1H, SAMD11, SAMD12, SAMD5, SBK1, SCARA5, SCGN, SCN2A, SCN3A, SCN3B, SDC1, SEC14L4, SECTM1, SEMA3B, SEMA3C, SEMA3D, SEMA6B, SERPINA3, SERPINB7, SERPING1, SERTAD4, SETBP1, SFRP4, SH3GL1, SHANK3, SHFL, SIK1, SLC16A13, SLC16A2, SLC16A3, SLC16A9, SLC17A5, SLC22A3, SLC22A5, SLC27A2, SLC43A2, SLC45A3, SLC49A3, SLC5A8, SLC6A17, SLC7A11, SLCO5A1, SLITRK5, SMG7, SMIM10L2A, SMOC1, SMTNL1, SNX15, SOCS2, SOCS3, SORBS2, SOX17, SOX30, SOX4, SOX9, SP8, SPACA9, SPAG17, SPAG6, SPATA12, SPATA17, SPATA4, SPEF2, SPINT1, SPINT2, SPOCD1, SPOCK1, SPRED3, ST6GALNAC5, STC1, STEAP2, STMN2, STMN3, SV2C, SYNGR3, SYT1, SYT3, TACR1, TAF7L, TAFA2, TAPBP, TBX3, TCAP, TCERG1L, TDRD10, TDRD12, TESC, TFAP2C, TGFBI, TGM1, THBS1, TIGD1, TIMP3, TINCR, TLE6, TLR2, TM4SF1, TMED4, TMEM108, TMEM132D, TMEM145, TMEM151A, TMEM158, TMEM178B, TMEM200A, TMEM200C, TMEM221, TMEM47, TMEM65, TMEM74B, TNFRSF11A, TNFRSF11B, TNFRSF12A, TNFRSF25, TNRC18, TOX, TP53I11, TP53I3, TPM1, TRAF1, TRAM1L1, TRANK1, TRIM14, TRIM29, TRIM34, TRIM69, TSHR, TSPAN1, TSPAN11, TSPYL4, TTC9, TYMP, UBE2QL1, ULK1, VAT1L, VEGFC, VSTM2L, VWDE, WDR97, WFIKKN1, XAF1, XK, ZBBX, ZBTB32, ZC3H12B, ZCCHC14, ZCWPW1, ZFR2, ZKSCAN7, ZNF135, ZNF208, ZNF239, ZNF334, ZNF385A, ZNF415, ZNF423, ZNF501, ZNF502, ZNF560, ZNF606, ZNF630, ZNF737, ZNF783, ZNF835, ZNF883, ZNF892, ZP3, ZSCAN18, ZYX

Column: elife06857s002.xlsx-Hermes_shBRG1_Up-List-Gene_name
Genes (690): ABCA1, ABCA3, ABHD2, ABI3BP, ACAN, ACHE, ACTA2, ACTL8, ADAM19, ADAM22, ADAMTS5, ADAMTS6, ADAMTS7, ADCY8, ADGRB1, ADGRB3, ADGRD1, ADGRL2, ADH6, ADRA2C, AKR1B10, AKT1S1, ALG9, ALOX12B, ALOX5AP, ANGPTL4, ANK1, ANKRD29, ANKRD31, ANKRD45, ANKRD52, ANPEP, ANXA2R, AP3B2, APBB1IP, APOL6, ARHGAP22, ARHGAP44, ARHGEF6, ARID3A, ARMH1, ART3, ASPA, ATG4D, ATP13A4, ATP2B4, ATP6V1G2, ATP8A2, ATP8B4, B3GALNT2, B4GALNT3, B4GALT4, BAALC, BAIAP2L2, BATF2, BCL3, BCO2, BDNF, BEX2, BSDC1, BTBD16, BTG1, BTG2, C14orf39, C19orf38, C19orf81, C2CD4A, C2CD4C, C3, CABCOCO1, CABYR, CACNA1B, CACNA1H, CACNB2, CADM3, CADPS, CALHM6, CAPS2, CAVIN3, CBX6, CCDC122, CCDC170, CCDC68, CCDC71L, CCDC74B, CCDC88C, CCL26, CD109, CD48, CDC50B, CDCP1, CDH10, CDH11, CDH18, CDO1, CEBPD, CELSR3, CEMIP2, CEND1, CFAP206, CFAP70, CFAP91, CGA, CHRNA9, CHRNB2, CIMAP1B, CIMAP3, CLCA2, CLUL1, CMPK2, CMTM3, CNFN, CNOT12, CNR1, CNTN2, CNTN5, COL1A2, COL23A1, COL5A3, COL8A1, COL9A2, COLGALT2, COXFA4L3, CPA4, CPNE4, CPOX, CPT1C, CRACDL, CREB3L2, CREB5, CRIM1, CRYBG2, CSF1, CSRP2, CTNNA2, CXCL10, CXCL11, CXCL12, CXCL14, CXCL8, CXCR4, CYP1B1, CYP7A1, DBNDD1, DCHS1, DDA1, DDR1, DDX25, DDX60, DEFB134, DENND1A, DGAT2, DGKI, DHRS3, DISP3, DKK1, DLGAP3, DLX2, DMBX1, DMTN, DNAH2, DNAH5, DNAH6, DNAI4, DOCK3, DPM3, DPP6, DQX1, DRAXIN, DRC7, DSEL, DSP, DTX3, DUSP16, DUSP8, DYNLRB1, DYNLRB2, DYNLT2B, DYSF, EBF4, ECE2, EDNRA, EEPD1, EFEMP1, EFNA1, EHD2, EHD3, ELAVL2, ELMOD1, ENKUR, ENTPD7, EPS8L2, ERBB4, EREG, ETV7, EVI5L, EYA2, FAM110C, FAM131C, FAM13C, FAM171A1, FAM181B, FAM90A1, FAT4, FBXL16, FBXL19, FBXL22, FBXO36, FBXO6, FDXR, FERMT1, FGF1, FGF20, FGF7, FGFBP3, FGFR3, FLRT1, FNDC1, FOXL2, FOXO1, FOXP4, FOXQ1, FRAS1, FREM2, FSCN1, FST, FURIN, GABBR2, GABRA2, GAD1, GATA3, GBP1, GBP2, GCNT4, GCSAM, GDNF, GINS3, GJB5, GJD2, GJD3, GLI3, GLIPR1L2, GLIS1, GLTPD2, GNB3, GP1BA, GPR119, GPR150, GPR158, GPR68, GREM1, GRHL3, GRIA3, GRIN1, GRIN2C, GRIN3B, GRIP2, GSAP, GXYLT2, H2AC11, H2AC8, H2BC21, HBQ1, HCN2, HCN4, HFE, HGF, HIC1, HID1, HLA-DRA, HOMEZ, HORMAD2, HOXC12, HOXD12, HRK, HS3ST3A1, HS3ST3B1, HSD17B10, HSPB3, HSPB7, HYDIN, ID1, ID3, IDO1, IFI35, IFI44L, IFIH1, IFIT1, IFIT2, IFIT3, IFITM1, IFITM3, IGDCC4, IGFN1, IGSF9, IKZF2, IL13RA2, IL6, INA, INAVA, INHBA, INHBB, INHBE, INSYN2A, IQCN, IQSEC3, ISG15, ITIH5, JCAD, JPH1, JUP, KANK3, KATNAL1, KAZALD1, KCNF1, KCNG1, KCNH8, KCNMA1, KCNN4, KCNS1, KDM7A, KIF17, KIF5C, KLF9, KLHDC3, KLHL35, KLK14, KLLN, KMO, KRABD2, KRTAP5-1, KRTAP7-1, LAMB4, LENG9, LGALS2, LHX3, LIAT1, LIF, LINGO2, LMO4, LMO7, LMTK3, LPO, LRATD2, LRRC43, LRRN1, LRRTM1, LRRTM2, LTBP1, LURAP1L, LUZP2, LYPD5, MAOB, MAP1A, MAP3K7CL, MAP6, MAPRE3, MARCHF4, MARVELD1, MAST4, MATK, MED19, METTL27, MGAT5B, MMP25, MORN3, MORN5, MOV10L1, MOXD1, MPIG6B, MRC2, MT2A, MUC1, MVB12B, MX1, MX2, MYO15B, MYO1G, MYO3B, MYPN, NALF1, NALF2, NAPSA, NCR3LG1, NDST3, NEBL, NECTIN1, NEFH, NEFL, NEFM, NEGR1, NGFR, NHS, NKIRAS2, NKX1-2, NKX3-1, NLGN4Y, NLRC5, NMI, NMNAT3, NNMT, NOS3, NOTCH3, NOVA2, NPAS3, NPC1, NPTX1, NPTXR, NR4A2, NRCAM, NREP, NT5C1B, NTM, NTN1, NTN4, NTNG2, NUDT19, NUTM2D, OAS3, OASL, ODAD3, OGDHL, OLFM2, OLFML2A, OR1F1, OR2I1, OR51E2, OSMR, P2RY12, P4HA3, PAPPA, PATL2, PCDH20, PCDHA1, PCDHA3, PCDHA6, PCDHA7, PCDHB10, PCDHB11, PCDHB13, PCDHB15, PCDHB16, PCDHB2, PCDHB5, PCDHB6, PCDHB7, PCDHB8, PCDHB9, PCSK1, PDE4C, PDGFRA, PDGFRL, PDLIM3, PEG3, PEX39, PGM5, PHKA1, PID1, PIEZO2, PITPNM3, PLA2G1B, PLAGL1, PLB1, PLCD3, PLCXD3, PLD5, PLEKHG5, PLEKHG6, PLIN1, PLPP4, PLXDC1, PMEPA1, POM121L2, POU2AF3, POU4F1, PPP1CB, PPP2R2B, PRDM13, PRKN, PRNP, PRRT1, PSD2, PSMB9, PSORS1C1, PSPN, PTGER3, PTGFR, PTGS2, PTHLH, PTPRN, PTPRO, PTPRZ1, RAB27B, RAB37, RAB39B, RAI2, RASD1, RASGEF1B, RASGEF1C, RBKS, RBM24, RBP7, RCVRN, RETREG1, RFLNA, RHD, RIBC1, RIGI, RIPOR3, RNF224, ROBO2, RP1, RSAD2, RSKR, RSPO4, RTL5, RTL8A, RTN1, RUNX1, RUNX1T1, RYR1, SACK1H, SAMD11, SAMD12, SAMD5, SBK1, SCARA5, SCGN, SCN2A, SCN3A, SCN3B, SDC1, SEC14L4, SECTM1, SEMA3B, SEMA3C, SEMA3D, SEMA6B, SERPINA3, SERPINB7, SERPING1, SERTAD4, SETBP1, SFRP4, SH3GL1, SHANK3, SHFL, SIK1, SLC16A13, SLC16A2, SLC16A3, SLC16A9, SLC17A5, SLC22A3, SLC22A5, SLC27A2, SLC43A2, SLC45A3, SLC49A3, SLC5A8, SLC6A17, SLC7A11, SLCO5A1, SLITRK5, SMG7, SMOC1, SMTNL1, SNX15, SOCS2, SOCS3, SORBS2, SOX17, SOX30, SOX4, SOX9, SP8, SPACA9, SPAG17, SPAG6, SPATA12, SPATA17, SPATA4, SPEF2, SPINT1, SPINT2, SPOCD1, SPOCK1, SPRED3, ST6GALNAC5, STC1, STEAP2, STMN2, STMN3, SV2C, SYNGR3, SYT1, SYT3, TACR1, TAF7L, TAFA2, TAPBP, TBX3, TCAP, TCERG1L, TDRD10, TDRD12, TESC, TFAP2C, TGFBI, TGM1, THBS1, TIGD1, TIMP3, TINCR, TLE6, TLR2, TM4SF1, TMED4, TMEM108, TMEM132D, TMEM145, TMEM151A, TMEM158, TMEM178B, TMEM200A, TMEM200C, TMEM221, TMEM47, TMEM65, TMEM74B, TNFRSF11A, TNFRSF11B, TNFRSF12A, TNFRSF25, TNRC18, TOX, TP53I11, TP53I3, TPM1, TRAF1, TRAM1L1, TRANK1, TRIM14, TRIM29, TRIM34, TRIM69, TSHR, TSPAN1, TSPAN11, TSPYL4, TTC9, TXNIP, TYMP, UBE2QL1, ULK1, VAT1L, VEGFC, VSTM2L, VWDE, WDR97, WFIKKN1, XAF1, XK, ZBBX, ZBTB32, ZC3H12B, ZCCHC14, ZCWPW1, ZFR2, ZKSCAN7, ZNF135, ZNF208, ZNF239, ZNF334, ZNF385A, ZNF415, ZNF423, ZNF501, ZNF502, ZNF540, ZNF560, ZNF606, ZNF630, ZNF737, ZNF783, ZNF835, ZNF883, ZP3, ZSCAN18, ZYX

Column: elife06857s002.xlsx-Hermes_shMITF_Down-List-Ensembl_gene_id
Genes (586): ABCA12, ABCB5, ABCC5, ABCE1, ACER2, ACP3, ACSL5, ACTN2, ACVR1C, ADAM11, ADAMTS2, ADCY1, ADD2, ADHFE1, ADM5, AIM2, AKAP12, ALDH1A1, ALDH1B1, ALDH1L2, ALK, AMDHD2, AMZ1, ANGPTL2, ANK2, ANKRD34B, ANKRD46, ANKUB1, ANLN, ANOS1, ANXA13, APOBEC2, APOE, APOLD1, AQP11, AQP2, AQP6, ARG2, ARHGAP28, ARHGAP31, ARHGDIB, ARHGEF39, ARID3B, ARPP21, ARSI, AS3MT, ASAH1, ASB9, ASRGL1, ATP10A, ATP6V0D2, AURKB, AVL9, B3GLCT, BBS5, BCAN, BCL2A1, BIRC7, BNC2, BTK, BTN3A1, BUB1, C11orf96, C16orf95, C1S, C1orf54, C21orf91, C3orf85, C4orf54, C5orf22, CA8, CACNA1D, CACNA1E, CALCR, CAMKK1, CARMIL3, CASQ2, CBR3, CCND1, CCR10, CD163, CD274, CD4, CDC25A, CDC42EP3, CDCA2, CDH1, CDH15, CDH23, CDH5, CDH8, CDHR5, CDK15, CDK2, CDK5R1, CEACAM1, CENPF, CENPI, CFAP61, CGNL1, CHAC1, CHGA, CHRNA1, CHRNA3, CHST11, CILP2, CIT, CKAP2L, CKMT2, CLCN5, CLN6, CLSPN, CLU, CMKLR2, CNTNAP1, CNTNAP3, CNTNAP3B, COL17A1, COL25A1, COL6A3, CPA2, CPLX1, CPXM1, CSMD1, CST2, CTH, CTHRC1, CTSK, CTSV, CUBN, CXCL1, CXCL10, CXCL2, CYFIP2, CYP2S1, CYTL1, DAAM1, DAPK1, DCSTAMP, DCT, DCUN1D3, DDX60, DDX60L, DENND2D, DEPDC1B, DHRS2, DHX58, DIPK1A, DISC1, DISP2, DKK2, DMXL2, DNASE2B, DPYSL3, DYNLT4, EEIG1, EFCC1, EGR2, ELSPBP1, EMID1, EML4, ENDOU, ENO2, ENPP1, ENTHD1, EPHA2, EPHA5, EPHX1, EPSTI1, ERC2, ESRP1, EVI2A, EVI2B, FAM151B, FAM174B, FAS, FAT2, FBLN2, FBXO10, FCGR2A, FCGR2B, FES, FGD6, FLACC1, FNIP2, FRMD4B, FSTL1, FSTL4, FXYD6, FYB1, FYCO1, GADL1, GALNT3, GBA1, GCNT3, GDF15, GDPD5, GEM, GGT1, GHR, GIMAP5, GJB1, GLI1, GLIPR2, GLMP, GNPDA1, GPC6, GPR146, GPR19, GPR65, GPR85, GRAP2, GRB14, GRK3, GRPR, GUCY1A2, GYG2, GZMB, HBB, HECW2, HELB, HELZ2, HERC5, HES1, HES2, HES6, HEY1, HJURP, HKDC1, HMMR, HOGA1, HPGD, HPS4, HSD17B6, HSPA12A, HSPA4L, HTR2B, HTR3B, HYOU1, IFI16, IFI44, IFIT1, IFIT2, IFIT3, IGF2BP3, IGF2R, IGFBP2, IGFBPL1, IGSF11, IGSF8, IL11RA, IL12A, IL16, IL1RAP, IL33, IP6K3, IQGAP2, IQGAP3, IRF7, ISG15, ITGA7, ITGAX, ITGB3, ITGBL1, ITK, JPH4, KCNAB1, KCNJ13, KCNK5, KCNN2, KDM1B, KIAA0319, KIAA1210, KIF15, KIF21A, KIF21B, KIF4A, KIRREL2, KLHL41, KLK4, KNL1, KPNB1, KRT23, KRT79, LAMA1, LAMC3, LCP2, LDB3, LHFPL3, LIN7A, LMTK1, LPAR6, LRRC4, LRRC8B, LRRN4CL, LY96, MAL, MARCHF3, MAST1, MBL2, MBP, MCAM, MCOLN1, MCTP1, MDGA1, MEI1, MET, METTL9, MFAP2, MFAP5, MID1, MINDY2, MKI67, MLANA, MLEC, MME, MMP8, MMP9, MNMIP1, MORC1, MS4A7, MTHFR, MTUS1, MUC5B, MX1, MX2, MYH10, MYLK, MYO5B, MYRIP, NABP1, NAP1L5, NAT2, NAT8, NCALD, NCCRP1, NCKAP5, NEMP1, NINJ2, NPL, NRG3, NRP2, NRROS, NSG1, NUP210, NYAP1, NYNRIN, OAS1, OAS2, OAS3, OBSCN, OPRD1, OR2C3, OR7C1, OR7D2, OTUB2, P2RY1, PAEP, PAG1, PAPLN, PARM1, PARP10, PARP9, PC, PCBP4, PCSK9, PDE3B, PDIA4, PEAK1, PENK, PER3, PFKFB4, PGBD5, PHTF2, PIK3AP1, PIK3IP1, PIK3R3, PKD1L1, PKD1L2, PKLR, PLA1A, PLCE1, PLCL1, PLEKHA7, PLEKHG4B, PLK3, PLSCR1, PLTP, PLXNC1, PMAIP1, PMEL, PMP2, PNLIPRP3, PNPLA3, POLQ, PPEF1, PPFIBP2, PPP1R14A, PPP1R14C, PRDM9, PREX1, PRKCB, PRKCE, PRODH, PROM1, PSAT1, PTBP3, PURB, PYHIN1, RAB11FIP4, RAB27A, RAB38, RAB3C, RAB6B, RANBP10, RASGRF1, RASGRP3, RASL11B, RASSF3, RBM20, RCAN2, RGS1, RGS12, RHEBL1, RIGI, RIPK4, RND3, RNF122, RNF213, RORB, RPS6KA2, RPS6KA5, RRM2, RTN4R, RTTN, SACK1D, SAMD9, SAMD9L, SAPCD2, SCARB1, SCD, SCML1, SCN4B, SCN8A, SCUBE3, SEC14L5, SELL, SELPLG, SEMA3A, SEMA5A, SEMA6D, SEMA7A, SERPINA1, SERPINA5, SESN3, SGCA, SGSM2, SH2B3, SH3BGRL2, SH3TC1, SHROOM3, SIPA1L2, SIRPA, SIRPB1, SLAMF1, SLAMF9, SLC11A2, SLC16A10, SLC16A7, SLC17A6, SLC17A7, SLC18B1, SLC19A2, SLC19A3, SLC1A1, SLC22A31, SLC24A4, SLC24A5, SLC25A48, SLC2A3, SLC30A10, SLC35D1, SLC37A3, SLC38A7, SLC45A2, SLC4A10, SLC4A4, SLC5A4, SLC7A2, SLC7A7, SNAP25, SNCB, SNTG1, SOSTDC1, SOX2, SP110, SP140, SPACA3, SPAG5, SPP1, SPTA1, SPTBN5, SREBF2, SSX1, SSX5, ST6GALNAC3, ST8SIA1, ST8SIA4, STARD5, STARD8, STAT1, STK32A, STOM, STRADB, STT3B, SULF2, SULT1C2, SVIP, SYNPO2, TAGAP, TDRD15, TDRD3, TDRD7, TENM2, TENT5C, TEX15, TEX30, TFF3, TG, TGFBR3, TGM2, TKTL1, TLN2, TLR4, TM7SF2, TMA7B, TMC8, TMCC3, TMEM130, TMEM176B, TMEM204, TMEM59L, TNFAIP6, TNFSF15, TNFSF4, TPPP, TRAK2, TRERF1, TRIM14, TRIM22, TRIM5, TRPM1, TRPM6, TSBP1, TSPAN1, TSPAN10, TSPAN15, TSPO2, TTC39A, TTC39B, TTPA, TTYH2, TUBB4A, TUBB8B, TXNDC12, UBAP1L, UGCG, UNC5CL, UPP1, USP18, USP51, VAV3, VSNL1, WARS1, WSCD1, XG, ZC3H11B, ZDHHC11, ZDHHC11B, ZDHHC7, ZFYVE16, ZFYVE26, ZNF106, ZNF366, ZNF703, ZPLD1

Column: elife06857s002.xlsx-Hermes_shMITF_Down-List-Gene_name
Genes (585): ABCA12, ABCB5, ABCC5, ABCE1, ACER2, ACP3, ACSL5, ACTN2, ACVR1C, ADAM11, ADAMTS2, ADCY1, ADD2, ADHFE1, ADM5, AIM2, AKAP12, ALDH1A1, ALDH1B1, ALDH1L2, ALK, AMDHD2, AMZ1, ANGPTL2, ANK2, ANKRD34B, ANKRD46, ANKUB1, ANLN, ANOS1, ANXA13, APOBEC2, APOE, APOLD1, AQP11, AQP2, AQP6, ARG2, ARHGAP28, ARHGAP31, ARHGDIB, ARHGEF39, ARID3B, ARPP21, ARSI, AS3MT, ASAH1, ASB9, ASRGL1, ATP10A, ATP6V0D2, AURKB, AVL9, B3GLCT, BBS5, BCAN, BCL2A1, BIRC7, BNC2, BTK, BTN3A1, BUB1, C11orf96, C16orf95, C1S, C1orf54, C21orf91, C5orf22, CA8, CACNA1D, CACNA1E, CALCR, CAMKK1, CARMIL3, CASQ2, CBR3, CCND1, CCR10, CD163, CD274, CD4, CDC25A, CDC42EP3, CDCA2, CDH1, CDH15, CDH23, CDH5, CDH8, CDHR5, CDK15, CDK2, CDK5R1, CEACAM1, CENPF, CENPI, CFAP61, CGNL1, CHAC1, CHGA, CHRNA1, CHRNA3, CHST11, CILP2, CIT, CKAP2L, CKMT2, CLCN5, CLN6, CLSPN, CLU, CMKLR2, CNTNAP1, CNTNAP3, CNTNAP3B, COL17A1, COL25A1, COL6A3, CPA2, CPLX1, CPXM1, CSMD1, CST2, CTH, CTHRC1, CTSK, CTSV, CUBN, CXCL1, CXCL10, CXCL2, CYFIP2, CYP2S1, CYTL1, DAAM1, DAPK1, DCSTAMP, DCT, DCUN1D3, DDX60, DDX60L, DENND2D, DEPDC1B, DHRS2, DHX58, DIPK1A, DISC1, DISP2, DKK2, DMXL2, DNASE2B, DPYSL3, DYNLT4, EEIG1, EFCC1, EGR2, ELSPBP1, EMID1, EML4, ENDOU, ENO2, ENPP1, ENTHD1, EPHA2, EPHA5, EPHX1, EPSTI1, ERC2, ESRP1, EVI2A, EVI2B, FAM151B, FAM174B, FAS, FAT2, FBLN2, FBXO10, FCGR2A, FCGR2B, FES, FGD6, FLACC1, FNIP2, FRMD4B, FSTL1, FSTL4, FXYD6, FYB1, FYCO1, GADL1, GALNT3, GBA1, GCNT3, GDF15, GDPD5, GEM, GGT1, GHR, GIMAP5, GJB1, GLI1, GLIPR2, GLMP, GNPDA1, GPC6, GPR146, GPR19, GPR65, GPR85, GRAP2, GRB14, GRIN2B, GRK3, GRPR, GUCY1A2, GYG2, GZMB, HBB, HECW2, HELB, HERC5, HES1, HES2, HES6, HEY1, HJURP, HKDC1, HMMR, HOGA1, HPGD, HPS4, HSD17B6, HSPA12A, HSPA4L, HTR2B, HTR3B, HYOU1, IFI16, IFI44, IFIT1, IFIT2, IFIT3, IGF2BP3, IGF2R, IGFBP2, IGFBPL1, IGSF11, IGSF8, IL11RA, IL12A, IL16, IL1RAP, IL33, IP6K3, IQGAP2, IQGAP3, IRF7, ISG15, ITGA7, ITGAX, ITGB3, ITGBL1, ITK, JPH4, KCNAB1, KCNJ13, KCNK5, KCNN2, KDM1B, KIAA0319, KIAA1210, KIF15, KIF21A, KIF21B, KIF4A, KIRREL2, KLHL41, KLK4, KNL1, KPNB1, KRT23, KRT79, LAMA1, LAMC3, LCP2, LDB3, LHFPL3, LIN7A, LMTK1, LPAR6, LRRC4, LRRC8B, LRRN4CL, LY96, MAL, MARCHF3, MAST1, MBL2, MBP, MCAM, MCOLN1, MCTP1, MDGA1, MEI1, MET, METTL9, MFAP2, MFAP5, MID1, MINDY2, MKI67, MLANA, MLEC, MME, MMP8, MMP9, MNMIP1, MORC1, MS4A7, MTHFR, MTUS1, MUC5B, MX1, MX2, MYH10, MYLK, MYO5B, MYRIP, NABP1, NAP1L5, NAT2, NAT8, NCALD, NCCRP1, NCKAP5, NCOR2, NEMP1, NINJ2, NOX5, NPL, NRG3, NRP2, NRROS, NSG1, NUP210, NYAP1, NYNRIN, OAS1, OAS2, OAS3, OBSCN, OPRD1, OR2C3, OR7C1, OR7D2, OTUB2, P2RY1, PAEP, PAG1, PAPLN, PARM1, PARP10, PARP9, PC, PCBP4, PCSK9, PDE3B, PDIA4, PEAK1, PENK, PER3, PFKFB4, PGBD5, PHTF2, PIK3AP1, PIK3IP1, PIK3R3, PKD1L1, PKD1L2, PKLR, PLA1A, PLCE1, PLCL1, PLEKHA7, PLEKHG4B, PLK3, PLSCR1, PLTP, PLXNC1, PMAIP1, PMEL, PMP2, PNLIPRP3, PNPLA3, POLQ, PPEF1, PPFIBP2, PPP1R14A, PPP1R14C, PRAG1, PRDM9, PREX1, PRKCB, PRKCE, PRODH, PROM1, PSAT1, PTBP3, PURB, PYHIN1, RAB11FIP4, RAB27A, RAB38, RAB3C, RAB6B, RANBP10, RASGRF1, RASGRP3, RASL11B, RASSF3, RBM20, RCAN2, RDM1, RGS1, RGS12, RHEBL1, RIGI, RIPK4, RND3, RNF122, RNF213, RORB, RPS6KA2, RPS6KA5, RRM2, RTN4R, RTTN, SACK1D, SAMD9, SAMD9L, SAPCD2, SCARB1, SCD, SCML1, SCN4B, SCN8A, SCUBE3, SEC14L5, SELL, SELPLG, SEMA3A, SEMA5A, SEMA6D, SEMA7A, SERPINA1, SERPINA5, SESN3, SGCA, SGSM2, SH2B3, SH3BGRL2, SH3TC1, SHROOM3, SIPA1L2, SIRPA, SIRPB1, SLAMF1, SLAMF9, SLC11A2, SLC16A10, SLC16A7, SLC17A6, SLC17A7, SLC18B1, SLC19A2, SLC19A3, SLC1A1, SLC24A4, SLC24A5, SLC25A48, SLC2A3, SLC30A10, SLC35D1, SLC37A3, SLC38A7, SLC45A2, SLC4A10, SLC4A4, SLC5A4, SLC7A2, SLC7A7, SNAP25, SNCB, SNTG1, SOSTDC1, SOX2, SP110, SP140, SPACA3, SPAG5, SPP1, SPTA1, SPTBN5, SREBF2, SSX1, SSX5, ST6GALNAC3, ST8SIA1, ST8SIA4, STARD5, STARD8, STAT1, STK32A, STOM, STRADB, STT3B, SULF2, SULT1C2, SVIP, SYNPO2, TAGAP, TDRD3, TDRD7, TENM2, TENT5C, TEX15, TEX30, TFF3, TG, TGFBR3, TGM2, TKTL1, TLN2, TLR4, TM7SF2, TMC8, TMCC3, TMEM130, TMEM176B, TMEM204, TMEM59L, TNFAIP6, TNFSF15, TNFSF4, TPPP, TRAK2, TRERF1, TRIM14, TRIM22, TRIM5, TRPM1, TRPM6, TSBP1, TSPAN1, TSPAN10, TSPAN15, TSPO2, TTC39A, TTC39B, TTPA, TTYH2, TUBB4A, TXNDC12, UBAP1L, UGCG, UNC5CL, UPP1, USP18, USP51, VAV3, VSNL1, WARS1, WSCD1, XG, XKR5, ZC3H11B, ZDHHC11, ZDHHC11B, ZDHHC7, ZFYVE16, ZFYVE26, ZNF106, ZNF366, ZNF703, ZPLD1

Column: elife06857s002.xlsx-Hermes_shMITF_Up-List-Ensembl_gene_id
Genes (515): A2M, ABCA4, ABCC3, ABCG1, ABHD17C, ABHD2, ACE2, ACOT4, ACTRT3, ADAMTS17, ADCY8, ADGRD1, ADGRL2, ADRA1B, ADRA2A, AFF2, AHR, AKR1B10, ALCAM, AMER2, AMIGO2, ANGPTL4, ANKRD52, ANKRD53, ANPEP, ANXA10, APBB1IP, APOBR, ARAP2, ARHGEF37, ARID5A, ARX, ASPA, ASPHD1, ATF3, ATG4D, ATP8B4, AXL, B3GALT4, B3GNT9, B4GALT4, BASP1, BCL3, BDNF, BEAN1, BEX1, BLOC1S1, BMF, BMP2, BTC, BTG1, C19orf38, C1QL3, C1QTNF1, C6orf52, C7, CABCOCO1, CAMK2N1, CATSPER1, CAVIN3, CBX6, CCDC122, CCDC125, CCDC13, CCDC170, CCDC3, CCDC68, CCN3, CCND2, CCT6B, CD109, CD36, CDC42, CDH11, CDH19, CDH2, CDKN1B, CEACAM19, CEBPD, CEMIP, CFAP263, CFAP53, CFAP99, CHRM1, CHST8, CIB2, CIMAP1B, CLCF1, CLEC4A, CLIC6, CLTRN, CNR1, COL12A1, COL13A1, COL1A2, COL8A1, COL9A3, CPNE4, CREB3L1, CREB3L2, CRIP2, CSGALNACT1, CSRP2, CTNNA1, CXCL13, CXCL14, CYB561, CYP1B1, CYP24A1, DACT1, DAP, DBNDD1, DDA1, DDR1, DDX25, DDX43, DENND2A, DGAT2, DGKA, DHRS3, DIO2, DKK1, DLL1, DLX2, DLX3, DMRTA2, DMTN, DNAI4, DNALI1, DNM3, DOT1L, DPM3, DPYD, DRAP1, DTWD1, DTX3, DYDC2, DYNLRB1, DYNLT2B, DYNLT3, EBF4, ECE2, EFEMP1, EFNA1, EFNB2, EHD2, ENKD1, EPS8L2, ERBB3, ERRFI1, FAAH, FAM131C, FAM168B, FAM181B, FANK1, FBLIM1, FBXO36, FCMR, FGF11, FGF7, FGFR3, FHDC1, FLRT1, FLT1, FLT3LG, FN1, FNDC1, FOXC1, FOXC2, FOXD3, FOXF2, FOXL2, FOXO1, FOXP4, FOXQ1, FREM3, FSCN1, FST, FURIN, GABBR2, GAD1, GADD45B, GAL, GAN, GATA6, GBP2, GFPT2, GFRA1, GINS3, GIPC3, GJC2, GJD2, GLI2, GLI3, GLIPR1, GLIS1, GLIS2, GNG11, GNRH1, GPM6A, GPR176, GPX7, GREM1, GREM2, GRIA3, GRIK2, GRIN1, GSAP, GTF2IRD2, GTF2IRD2B, GULP1, GXYLT2, H1-10, HACL1, HAPLN2, HBEGF, HCN2, HDAC9, HEBP2, HIC1, HMG20B, HMX2, HMX3, HOXC12, HOXD9, HR, HS3ST3B1, HSD17B10, HSPB3, HSPB7, HTRA1, ID1, ID3, IFITM10, IFRD2, IGFBP5, IKZF2, IL11, IL24, IL6, INA, INHBA, INHBB, IQCN, IRS2, IRS4, ITGA1, JPH1, JPH2, KANK4, KATNAL1, KCNF1, KCNMA1, KCNN4, KCNS3, KCTD11, KCTD8, KDM7A, KHDRBS3, KIF26B, KLF4, KLF5, KLF9, KLHDC3, KLHL4, KLK14, L3HYPDH, LINGO2, LIPH, LIX1, LMO1, LMO2, LOXL3, LRATD2, LRRC43, LRRC73, LY6G5C, LYPD5, MAFB, MAMLD1, MAP1A, MAP3K7CL, MAP6, MAPK15, MAPRE3, MATN3, MCTP2, MED19, MEF2C, MEIS3, MFSD12, MMP16, MMP17, MMP25, MN1, MRC2, MRPS23, MTMR10, MXRA5, MYO1G, MYOF, MYOZ1, MYOZ2, MYPN, NAALADL2, NAMPT, NEBL, NEFM, NEGR1, NELFA, NFATC2, NFIL3, NFIX, NGF, NGFR, NKIRAS2, NKX3-1, NLRP10, NNMT, NOVA2, NOX4, NPAS3, NPTX1, NQO1, NR0B1, NR1D1, NR1D2, NR1H2, NR2E1, NR4A2, NRCAM, NRP1, NSUN7, NTM, NTN4, NTNG2, OLFML2A, OSBPL10, OTUD7A, OXTR, PARD6B, PAX6, PCSK1, PDE1C, PDE3A, PDGFA, PDGFRA, PDGFRB, PDK4, PEDS1, PEX39, PHACTR1, PHACTR2, PHACTR3, PIERCE2, PLA2G4A, PLAG1, PLAGL1, PLB1, PLCD3, PLEKHF1, PLPPR2, PMEPA1, POU4F1, PPP1R13L, PPP1R1C, PRDM13, PRELID3B, PRR16, PRRT1, PRSS27, PSPN, PTEN, PTGER2, PTGER3, PTGS2, PTHLH, PTPRN, PTPRO, PTPRZ1, PZP, RAB27B, RAI2, RASGEF1C, RASGRF2, RASSF1, RBKS, RBP7, REXO1, RFX1, RHOB, RSPO3, RTL8B, RUNX1T1, RUNX2, S100A10, S100A6, SAMD11, SAMD5, SCARA5, SECTM1, SEMA3C, SERP2, SERPINB1, SERPINB2, SERPINB6, SERTAD4, SETBP1, SF3A2, SIM2, SIX3, SIX6, SLC16A3, SLC1A4, SLC22A3, SLC22A5, SLC27A2, SLC2A9, SLC5A11, SLC7A11, SLCO5A1, SMAD7, SMOC1, SNX15, SORBS2, SOX17, SOX8, SPACA9, SPATA17, SPATA24, SPINT1, SPMAP2L, SPRY1, SSBP3, ST8SIA2, STAR, STARD13, STC1, STMN2, STON1, SV2C, SYNJ2, TAC1, TACR1, TBC1D17, TBC1D19, TBX4, TBXA2R, TCAP, TCEA2, TCERG1L, TEKTIP1, TFAP2C, TFPI, TFPI2, TFR2, TGFA, TGFBI, THBS1, TIGD7, TIPARP, TLE4, TLR2, TMED4, TMEM108, TMEM139, TMEM158, TMEM169, TMEM178B, TMEM200A, TMEM200C, TMEM74B, TMTC2, TNC, TNFRSF12A, TNFRSF21, TNK1, TNXB, TOX, TPGS1, TPM1, TRAF1, TRIM47, TRPM3, TRPM8, TSC22D3, TSPOAP1, TTC39C, TTR, TXNRD1, UBE2QL1, UFSP1, VEGFA, VEGFC, VEZF1, VGLL3, VGLL4, VSTM2L, WBP4, WNT5A, XYLT1, ZCWPW2, ZFP3, ZGLP1, ZIC4, ZKSCAN7, ZNF165, ZNF358, ZNF425, ZNF501, ZNF580, ZNF606, ZNF626, ZNF630, ZYX
